Paper: PMC11135703
Gene lists read by software from the paper's tables and supplementary files (Rummagene). Names were converted to human gene symbols, whatever the organism studied; row order is not kept.

Column: ppat.1012231.s004.xlsx-S_Table_1-Gene_name
Genes (616): EIF4A1, SAFB, PABPC4, MRPS31, RBMXL3, MRPS5, ZC3H7A, ZNF207, IGF2BP2, FUS, RPL21, HSPH1, RPL3, DDX6, RALYL, RPL10, MSI2, SDHA, TUBA1C, NUFIP2, RBM14, ZC3H13, FLNA, RPL13, RPS4Y2, ERH, PURB, KDELR1, HNRNPDL, GTPBP4, LUC7L3, SFPQ, RPS8, MYH3, EFTUD2, DDX3X, POLDIP3, ZC3H18, SUCLA2, NIN, SAP18, RBM8A, KRT1, ATXN2L, RBM3, UBAP2, DDX5, MTHFD1L, RBM25, HNRNPR, PA2G4, DDX3Y, RPL13A, CTIF, RPS27A, TARDBP, POLRMT, DHX15, RPS16, KRT16, KRT4, SHFL, RPS17, RBM26, KRT24, RPS20, RBMX, LMNA, RBM27, ILF2, RNMT, PRPF8, SLC25A4, U2AF2, MYO6, RBM39, PRPF40A, H4C1, RPS19, RPL11, RPL6, LSM12, PUM2, DYNLL1, PTBP3, RPL36AL, PCNA, PMPCA, TRAP1, KRT5, TUBB1, EIF4A2, MDN1, RPL18A, THRAP3, RBM4, CLTC, TUBA3C, TUBAL3, SRSF5, SERBP1, SNRPN, HNRNPA1, USP10, EEF2, SLC25A3, MBNL1, IGF2BP1, RPS11, GNB4, EIF3G, RPS26, PABPN1, RPS3, MRPL34, RPF2, KRT25, TRPM4, BCLAF1, TSLIG3B, RBMXL2, EIF3D, S100A10, UBB, HDLBP, API5, RPL23A, RPS12, LSM14A, RPS24, U2AF1, GNB1, MRPL9, TRA2B, CAV1, MRM3, FBLL1, TNPO1, TUBB2A, RPS28, BICC1, LARP4, ALB, FYTTD1, PIP, KRT75, KPRP, KRT12, MYH9, MRPS18A, HNRNPH3, MBNL3, RTCB, PUM1, EIF4G3, SRSF8, EEF1A1, RBMXL1, EIF4G1, RPS6, APEX1, ANXA1, PKM, MTHFD1, FAM168A, MRPS7, SND1, SPATA31D1, FASN, SEC61B, RPS10, EEF1A2, SYNCRIP, MRPL37, HNRNPK, RPL7A, CCAR2, AHSG, KRT13, DAZAP1, EEF1G, RPS4Y1, TUBB6, PABPC1L, DDX18, RBPMS, GAPDH, BCL2L2, ATP1A2, PRSS1, HSPA1L, RPL35A, LARP1B, RPS13, KRT20, EIF3CL, RBM10, RBM22, RPS5, RBMS1, MRPL2, PLEC, SF3B1, SRPRA, DCD, HSPD1, FBL, RPL39, FMC1, CAPRIN1, SLC25A5, LGALS3, HNRNPD, SUMO3, SLC25A6, ATP5F1A, ELAVL1, KRT7, RBM4B, CLK4, MRPS35, KRT79, RPL4, RBM46, SRSF9, NCBP3, HNRNPA2B1, DDX21, MKRN2, TSLIG3A, SF3B2, EIF5A, TUFM, SRSF3, FMR1, IFIT5, ATP5MC1, PTBP1, IGF2BP3, TRA2A, GRSF1, TRUB2, NOP58, IPO5, XRN2, RPL26, TUBA3E, NONO, KRT14, SSB, PABPC1, ELAVL2, MRPL22, PRPH, ACIN1, H2BC12, G3BP2, GIGYF2, HSP90B1, TPM3, DDX17, CHTOP, TXN, HNRNPA1L2, RRBP1, RNPS1, PCBP2, RPS3A, RPL3L, DDX50, H1-1, FAM120C, DDX39B, PNN, RPS23, PRDX1, RPS7, MSI1, RBM14-RBM4, SSBP1, TMEM33, PFN1, MRPS24, ACTBL2, TUBB4B, ILF3, EIF3A, FASTKD5, AHNAK, G3BP1, LRPPRC, KRT82, GOT2, PARP1, RPS10-NUDT3, EIF3C, CROCC, PCBP3, PPIE, HNRNPA0, TLN2, SHMT2, TUBB, RPL24, ATP1A1, TIA1, PTCD3, POTEI, EIF4A3, ANXA2, STAU1, RPL36A-HNRNPH2, KTN1, PTPN11, RPL8, WDR33, CPSF7, EIF4G2, SRSF6, SLC5A3, CNTNAP4, DDX39A, PUF60, YBX2, ZCCHC3, SUB1, ACTB, RPS2, TMCO1, TMED10, HNRNPH1, TUBA1A, CIRBP, RBMY1B, DSP, CELF2, SNU13, PRRC2C, ZNF219, SRSF10, MRPS16, HNRNPCL2, FXR1, RPL35, SLC25A31, TOP1, SAFB2, GADD45GIP1, H1-6, MYL6, H2AJ, MRPS28, ZC3H7B, SF3A3, RAB10, HSPA2, RBM33, ZC3H11A, SF3B4, PRSS2, TUBA8, RPS14, LOC102724594, VDAC2, ACSL6, DDX4, NCBP2, YBX3, MRPS23, LUC7L, RBM5, GAR1, FUBP1, KRT81, HNRNPC, HNRNPH2, TUBA4B, PABPC3, CALR, KCNK1, DLG1, PRRC2B, CSDE1, RAN, LMNB1, ATP5IF1, KRT17, PABPC4L, HNRNPU, POTEF, HSPA1B, HNRNPL, ZNF326, MTPAP, HSPA6, SNRNP70, ZC3H11B, SRSF4, H3-3A, C1orf167, ATXN2, DPYSL5, KRT10, DNA2, PPIA, RPS27L, H2BC11, PASK, KRT19, FASTKD4, DES, NUCLEOLIN, H3-3B, RBMS3, LARP1, CNBP, HSPA1A, HNRNPM, RPL27, HSPA9, H3-7, ACADVL, DHX9, PATL1, UPF1, H1-3, MRPL43, MRM1, HNRNPUL1, TUBB2B, EPPK1, RPL22, SRRT, MOV10, STRBP, SRSF1, EDF1, STAU2, HSP90AA1, TUBA1B, ESRP2, PRKAR2A, UBC, HADHA, RPS25, FNDC3B, TUBB8, PFKP, YTHDF3, TUBB3, SDHB, SRSF12, SON, TUBA4A, UBA52, PTBP2, PABPC5, HNRNPUL2, ZFR, CCDC200, ALYREF, YBX1, RBM38, DHX8, RBM15, RPL37, RPS15, RBMS2, GLS, CAPZB, SRSF2, KRT77, HSPA5, MATR3, MYEF2, RPL28, KHDRBS1, MRPL4, HSPA8, YWHAB, DNAH8, CSTF2T, NPM1, MDH2, TUBB4A, NOA1, PURA, HNRNPLL, EIF4B, RPL17, PCK2, ACTG2, YTHDF1, HMGB1, KHDRBS3, ABCF1, EIF3L, CELF1, RPL36, MRPL15, KHSRP, RALY, ATP1A3, RPL23, RPL10L, KRT8, AQR, MRPL3, ZC3H14, KRT26, RPL27A, PPIG, RPS4X, CLU, TIAL1, RPL29, XRN1, ALDH18A1, MACF1, EZR, H1-5, LRRC59, HNRNPA3, RPL5, ZNF841, H2AZ2, MYH10, SF1, CLIC1, SRSF7, MYADM, HNRNPAB, CASC3, ESRP1, PRRC2A, SLAIN1, PPIAL4A, RPL7, NXF1, FUBP3, RBM47, CEP104, RPS9, KRT28, PCBP1, TTBK2, CPSF6, NRK, KRT6B, RPS18, HSP90AB1, ACTA1, RPL31, TMEM214, RPL32, CSTF2, FAM120A, RPL34, FLNB, RPN1, SRRM1, YTHDF2, EWSR1, LARP4B, PSPC1, RPL18, HNRNPF, KRT2, A1CF, MRPS9, KRT6A, TNRC6B, SF3B6, PYCR1, MYBBP1A, RPL17-C18orf32, UBAP2L, KRT9, TRPM8, SEC63, MYH11, RPL30, SPEN, DHX30, MRPS10, MRPL20, MRPL45, H1-4, RACK1, NCBP1, ATP5F1B, MYH14, RPSA, PPP1R10, ACO2, LZTS2, NOP56, H2BC26, DAD1, ENO3, HMGB2, PUM3, TAF15, ARHGAP25, EIF4H, VIM, MKRN1, GSPT1, PBRM1, PCBP4, PRDM2, AKAP1, CPEB4, RPL15, ACTG1, CANX
